Paper: PMC12103528
Gene lists read by software from the paper's tables and supplementary files (Rummagene). Names were converted to human gene symbols, whatever the organism studied; row order is not kept.

Column: 41746_2025_1705_MOESM1_ESM.docx-3-Gene
Genes (25): ACE, ADRB1, ADRB3, AGT, AGTR1, CCL2, CRP, EDN1, EDNRA, GRK2, HIF1A, HMOX1, HTR2B, IL1B, IL6, MSTN, NOS3, NPPB, NR3C2, PIK3CG, PTH, RAC1, REN, TNF, VEGFA
